Source: Rummagene, which extracts columns of genes from supplementary tables. Genes are given as human symbols even where the study used another organism, and not in the table's order.

Genes (389): AAK1, ABL1, ABL2, ACTR2, ACVR1, ACVR1C, ACVR2B, ADCK1, ADCK5, AGK, AKT1, AKT3, ALK, ALPK1, ALPK2, ALPK3, ANKK1, APC, ATM, AURKB, AURKC, AXL, BMP2K, BMPR1A, BRAF, BRCA1, BRCA2, BRD2, BRD4, BRSK1, BRSK2, BTK, BUB1, BUB1B, CAMK1, CAMK1D, CAMK2B, CAMK2G, CAMKK2, CAMKV, CCND3, CDC42BPA, CDC42BPB, CDC42BPG, CDH1, CDK10, CDK12, CDK13, CDK14, CDK15, CDK16, CDK17, CDK18, CDK19, CDK4, CDKN2A, CERK, CHD3, CHEK1, CHUK, CILK1, CIT, CLK1, CLK3, COQ8A, COQ8B, CSF1R, CSK, CSNK1A1, CSNK1D, CSNK1E, CSNK1G3, CTNNB1, CTRL, DAPK1, DAPK2, DAPK3, DCLK2, DCLK3, DGKA, DGKB, DGKD, DGKG, DGKH, DGKI, DGKQ, DGKZ, DMPK, DYRK2, DYRK3, EEF2K, EGFR, EIF2AK2, EIF2AK3, EIF2AK4, EPHA1, EPHA10, EPHA2, EPHA3, EPHA4, EPHA5, EPHA7, EPHB1, EPHB2, EPHB3, EPHB4, EPHB6, ERBB2, ERBB3, ERBB4, ERN1, ESR1, FES, FGFR1, FGFR3, FGFR4, FLT1, FLT3, FLT4, FYN, GAB1, GAK, GATA3, GRK1, GRK2, GRK4, GRK6, GSK3A, GUCY2C, GUCY2F, HCK, HIPK1, HIPK2, HIPK3, HIPK4, HUNK, IDH1, IDH2, IGF1R, IKBKB, IKBKE, INPP4A, INSR, INSRR, IP6K2, IP6K3, IRAK1, IRAK3, IRAK4, IRS2, IRS4, ITK, ITPKA, ITPKC, JAK1, JAK2, JAK3, KALRN, KDR, KIT, KRAS, KSR1, KSR2, LATS1, LATS2, LIMK2, LMTK1, LMTK2, LMTK3, LRRK1, LRRK2, LTK, LYN, MAP2K3, MAP2K4, MAP2K7, MAP3K1, MAP3K10, MAP3K11, MAP3K12, MAP3K13, MAP3K15, MAP3K19, MAP3K2, MAP3K20, MAP3K3, MAP3K5, MAP3K6, MAP3K9, MAP4K2, MAP4K4, MAPK13, MAPK15, MAPK6, MAPK7, MAPK9, MAPKAPK3, MARK2, MARK3, MARK4, MAST1, MAST3, MAST4, MELK, MERTK, MET, MINK1, MLKL, MOS, MST1R, MTOR, MYC, MYLK, MYO3A, MYO3B, NEK1, NEK10, NEK2, NEK3, NEK4, NEK8, NEK9, NF1, NF2, NFKB1, NFKBIA, NPR1, NRK, NTRK1, NTRK3, NUAK1, OBSCN, OXSR1, PAK1, PAK4, PAK5, PAK6, PALB2, PASK, PBK, PDGFRA, PDK2, PDK3, PDK4, PHKG1, PI4K2B, PI4KA, PI4KB, PIK3C2A, PIK3C2B, PIK3C2G, PIK3C3, PIK3CA, PIK3CB, PIK3CD, PIK3CG, PIK3R3, PIK3R4, PIKFYVE, PIM2, PINK1, PIP4K2B, PIP5K1B, PIP5K1C, PIP5KL1, PKLR, PKN1, PKN2, PKN3, PLK1, PNCK, PRAG1, PRKACB, PRKACG, PRKCD, PRKCE, PRKCI, PRKCQ, PRKCZ, PRKD1, PRKD2, PRKD3, PRKDC, PRKG1, PRP4K, PSKH1, PSKH2, PTEN, PTK2, PTK7, PXK, RAC1, RELCH, RET, RIOK1, RIOK2, RIOK3, RIPK1, RIPK3, RIPK4, RNF220, ROCK1, ROCK2, ROR2, ROS1, RPS6KA2, RPS6KA3, RPS6KA6, RPS6KC1, RPS6KL1, RSKR, SBK2, SCYL1, SCYL3, SGK2, SGK3, SIK1, SIK2, SIK3, SLK, SNRK, SNX4, SP1, SPEG, SPHK2, SRMS, SRPK1, SRPK2, SRPK3, STK10, STK11, STK25, STK26, STK31, STK32A, STK32B, STK32C, STK33, STK35, STK36, STK39, STK40, STYK1, SYK, TAF1, TAF1L, TAOK1, TAOK2, TAOK3, TBCK, TEC, TEK, TERT, TESK1, TESK2, TEX14, TGFBR1, TIE1, TLK1, TNIK, TNK1, TNNI3K, TOE1, TP53, TP53RK, TRIM28, TRIM33, TRIO, TRPM6, TRPM7, TRRAP, TSPAN31, TTBK1, TTBK2, TTK, TTN, TXK, TYK2, UHMK1, ULK1, ULK2, ULK3, ULK4, USP28, WNK1, WNK2, WNK3, WNK4, ZAP70
Column: srep18517-s6.xls-Mutated_genes-gene
Caption: Mutated genes

Genes (606): AAK1, ABL1, ABL2, ACTR2, ACVR1, ACVR1B, ACVR1C, ACVR2A, ACVR2B, ACVRL1, ADCK1, ADCK5, AGK, AKT1, AKT2, AKT3, ALK, ALPK1, ALPK2, ALPK3, AMHR2, ANKK1, APC, ARAF, ATM, ATR, AURKA, AURKB, AURKC, AXL, BCKDK, BLK, BMP2K, BMPR1A, BMPR1B, BMPR2, BMX, BRAF, BRCA1, BRCA2, BRD2, BRD3, BRD4, BRDT, BRSK1, BRSK2, BTK, BUB1, BUB1B, CAMK1, CAMK1D, CAMK1G, CAMK2A, CAMK2B, CAMK2D, CAMK2G, CAMK4, CAMKK1, CAMKK2, CAMKV, CASK, CCND1, CCND2, CCND3, CCNE1, CDC42BPA, CDC42BPB, CDC42BPG, CDC6, CDC7, CDH1, CDK1, CDK10, CDK11A, CDK12, CDK13, CDK14, CDK15, CDK16, CDK17, CDK18, CDK19, CDK2, CDK20, CDK3, CDK4, CDK5, CDK6, CDK7, CDK8, CDK9, CDKL1, CDKL2, CDKL3, CDKL4, CDKL5, CDKN2A, CDKN2B, CERK, CHD3, CHEK1, CHEK2, CHUK, CILK1, CIT, CLK1, CLK2, CLK3, CLK4, CNKSR2, COL1A1, COQ8A, COQ8B, CSF1R, CSK, CSNK1A1, CSNK1A1L, CSNK1D, CSNK1E, CSNK1G1, CSNK1G2, CSNK1G3, CSNK2A1, CSNK2A2, CTNNB1, DAPK1, DAPK2, DAPK3, DCLK1, DCLK2, DCLK3, DDR1, DDR2, DGKA, DGKB, DGKD, DGKE, DGKG, DGKH, DGKI, DGKQ, DGKZ, DMPK, DSTYK, DYRK1A, DYRK1B, DYRK2, DYRK3, DYRK4, EEF2K, EGFR, EIF2AK1, EIF2AK2, EIF2AK3, EIF2AK4, EPHA1, EPHA10, EPHA2, EPHA3, EPHA4, EPHA5, EPHA6, EPHA7, EPHA8, EPHB1, EPHB2, EPHB3, EPHB4, EPHB6, ERBB2, ERBB3, ERBB4, ERN1, ERN2, ESR1, ESR2, FASTK, FBXW7, FER, FES, FGFR1, FGFR2, FGFR3, FGFR4, FGR, FLT1, FLT3, FLT4, FRK, FYN, GAB1, GAK, GATA3, GCK, GRK1, GRK2, GRK3, GRK4, GRK5, GRK6, GRK7, GSK3A, GSK3B, GUCY2C, GUCY2D, GUCY2F, HASPIN, HAUS3, HCK, HIPK1, HIPK2, HIPK3, HIPK4, HRAS, HSPB8, HUNK, IDH1, IDH2, IGF1R, IKBKB, ILK, INPP4A, INSR, INSRR, IP6K1, IP6K2, IP6K3, IPMK, IPPK, IRAK1, IRAK2, IRAK3, IRAK4, IRS2, IRS4, ITK, ITPK1, ITPKA, ITPKB, ITPKC, JAK1, JAK2, JAK3, KALRN, KDR, KIT, KLHL4, KRAS, KSR1, KSR2, LATS1, LATS2, LCK, LIMK1, LIMK2, LMTK1, LMTK2, LMTK3, LRRK1, LRRK2, LTK, LYN, MAK, MAP2K1, MAP2K2, MAP2K3, MAP2K4, MAP2K5, MAP2K6, MAP2K7, MAP3K1, MAP3K10, MAP3K11, MAP3K12, MAP3K13, MAP3K14, MAP3K15, MAP3K19, MAP3K2, MAP3K20, MAP3K21, MAP3K3, MAP3K4, MAP3K5, MAP3K6, MAP3K7, MAP3K8, MAP3K9, MAP4K1, MAP4K2, MAP4K3, MAP4K4, MAP4K5, MAPK1, MAPK10, MAPK11, MAPK12, MAPK13, MAPK14, MAPK15, MAPK3, MAPK4, MAPK6, MAPK7, MAPK8, MAPK9, MAPKAPK2, MAPKAPK3, MAPKAPK5, MARK1, MARK2, MARK3, MARK4, MAST1, MAST2, MAST3, MAST4, MASTL, MATK, MELK, MERTK, MET, MINK1, MKNK1, MKNK2, MLH1, MLKL, MOK, MOS, MST1R, MTOR, MUSK, MYC, MYLK, MYLK2, MYLK3, MYLK4, MYO3A, MYO3B, NEK1, NEK10, NEK11, NEK2, NEK3, NEK4, NEK5, NEK6, NEK7, NEK8, NEK9, NF1, NF2, NFKB1, NFKBIA, NFKBIE, NIM1K, NLK, NPR1, NPR2, NRAS, NRBP1, NRBP2, NRK, NTRK1, NTRK2, NTRK3, NUAK1, NUAK2, OBSCN, OXSR1, PAK1, PAK2, PAK3, PAK4, PAK5, PALB2, PASK, PBK, PDGFRA, PDGFRB, PDIK1L, PDK1, PDK2, PDK3, PDK4, PDPK1, PEAK1, PHKG1, PHKG2, PI4K2A, PI4K2B, PI4KA, PI4KB, PIK3C2A, PIK3C2B, PIK3C2G, PIK3C3, PIK3CA, PIK3CB, PIK3CD, PIK3CG, PIK3R1, PIK3R2, PIK3R3, PIK3R4, PIK3R5, PIKFYVE, PIM1, PIM2, PIM3, PINK1, PIP4K2A, PIP4K2C, PIP5K1A, PIP5K1B, PIP5K1C, PIP5KL1, PKDCC, PKLR, PKMYT1, PKN1, PKN2, PKN3, PLK1, PLK2, PLK3, PLK4, PNCK, POMK, PRKAA1, PRKAA2, PRKACA, PRKACB, PRKACG, PRKCA, PRKCB, PRKCD, PRKCE, PRKCG, PRKCH, PRKCI, PRKCQ, PRKCZ, PRKD1, PRKD2, PRKD3, PRKDC, PRKG1, PRKG2, PRKX, PRP4K, PSKH1, PSKH2, PTEN, PTK2, PTK2B, PTK6, PTK7, PXK, RAC1, RAF1, RB1, RELCH, RET, RHEB, RIOK1, RIOK2, RIOK3, RIPK1, RIPK2, RIPK3, RIPK4, RNASEL, RNF220, ROCK1, ROCK2, ROR1, ROR2, ROS1, RPS6KA1, RPS6KA2, RPS6KA3, RPS6KA4, RPS6KA5, RPS6KA6, RPS6KB1, RPS6KB2, RPS6KC1, RPS6KL1, RSKR, RYK, SBK1, SBK2, SCYL1, SCYL2, SCYL3, SGK1, SGK2, SGK3, SIK1, SIK2, SIK3, SLK, SMG1, SNRK, SNX4, SP1, SPEG, SPHK1, SPHK2, SRC, SRM, SRMS, SRPK1, SRPK2, SRPK3, STK10, STK11, STK16, STK17A, STK17B, STK24, STK25, STK26, STK3, STK31, STK32A, STK32B, STK32C, STK33, STK35, STK36, STK38, STK38L, STK39, STK4, STK40, STKLD1, STRADA, STRADB, STYK1, SYK, TAF1, TAF1L, TAOK1, TAOK2, TAOK3, TBCK, TBK1, TEC, TEK, TERT, TESK1, TESK2, TEX14, TGFBR1, TGFBR2, TIE1, TLK1, TLK2, TNIK, TNK1, TNK2, TNNI3K, TP53, TP53RK, TRIB1, TRIB2, TRIB3, TRIM24, TRIM28, TRIM33, TRIO, TRPM6, TRPM7, TRRAP, TSSK1B, TSSK2, TSSK3, TSSK4, TSSK6, TTBK1, TTBK2, TTK, TTN, TXK, TYK2, TYRO3, UHMK1, ULK1, ULK2, ULK3, ULK4, USP28, VRK1, VRK2, VRK3, WEE1, WEE2, WHR1, WNK1, WNK2, WNK3, WNK4, YES1, ZAP70
Column: srep18517-s3.xls-Target_genes_Ensembl75-ensembl_id
Caption: Kinome target genes

Genes (610): AAK1, ABL1, ABL2, ACTR2, ACVR1, ACVR1B, ACVR1C, ACVR2A, ACVR2B, ACVRL1, ADCK1, ADCK5, AGK, AKT1, AKT2, AKT3, ALK, ALPK1, ALPK2, ALPK3, AMHR2, ANKK1, APC, ARAF, ATM, ATR, AURKA, AURKB, AURKC, AXL, BCKDK, BLK, BMP2K, BMPR1A, BMPR1B, BMPR2, BMX, BRAF, BRCA1, BRCA2, BRD2, BRD3, BRD4, BRDT, BRSK1, BRSK2, BTK, BUB1, BUB1B, CAMK1, CAMK1D, CAMK1G, CAMK2A, CAMK2B, CAMK2D, CAMK2G, CAMK4, CAMKK1, CAMKK2, CAMKV, CASK, CCND1, CCND2, CCND3, CCNE1, CDC42BPA, CDC42BPB, CDC42BPG, CDC6, CDC7, CDH1, CDK1, CDK10, CDK11A, CDK12, CDK13, CDK14, CDK15, CDK16, CDK17, CDK18, CDK19, CDK2, CDK20, CDK3, CDK4, CDK5, CDK6, CDK7, CDK8, CDK9, CDKL1, CDKL2, CDKL3, CDKL4, CDKL5, CDKN2A, CDKN2B, CERK, CHD3, CHEK1, CHEK2, CHUK, CILK1, CIT, CLK1, CLK2, CLK3, CLK4, CNKSR2, COL1A1, COQ8A, COQ8B, CSF1R, CSK, CSNK1A1, CSNK1A1L, CSNK1D, CSNK1E, CSNK1G1, CSNK1G2, CSNK1G3, CSNK2A1, CSNK2A2, CTNNB1, DAPK1, DAPK2, DAPK3, DCLK1, DCLK2, DCLK3, DDR1, DDR2, DGKA, DGKB, DGKD, DGKE, DGKG, DGKH, DGKI, DGKQ, DGKZ, DMPK, DSTYK, DYRK1A, DYRK1B, DYRK2, DYRK3, DYRK4, EEF2K, EGFR, EIF2AK1, EIF2AK2, EIF2AK3, EIF2AK4, EPHA1, EPHA10, EPHA2, EPHA3, EPHA4, EPHA5, EPHA6, EPHA7, EPHA8, EPHB1, EPHB2, EPHB3, EPHB4, EPHB6, ERBB2, ERBB3, ERBB4, ERN1, ERN2, ESR1, ESR2, FASTK, FBXW7, FER, FES, FGFR1, FGFR2, FGFR3, FGFR4, FGR, FLT1, FLT3, FLT4, FRK, FYN, GAB1, GAK, GATA3, GCK, GRK1, GRK2, GRK3, GRK4, GRK5, GRK6, GRK7, GSK3A, GSK3B, GUCY2C, GUCY2D, GUCY2F, HASPIN, HAUS3, HCK, HIPK1, HIPK2, HIPK3, HIPK4, HRAS, HSPB8, HUNK, IDH1, IDH2, IGF1R, IKBKB, IKBKE, ILK, INPP4A, INSR, INSRR, IP6K1, IP6K2, IP6K3, IPMK, IPPK, IRAK1, IRAK2, IRAK3, IRAK4, IRS2, IRS4, ITK, ITPK1, ITPKA, ITPKB, ITPKC, JAK1, JAK2, JAK3, KALRN, KDR, KIT, KLHL4, KRAS, KSR1, KSR2, LATS1, LATS2, LCK, LIMK1, LIMK2, LMTK1, LMTK2, LMTK3, LRRK1, LRRK2, LTK, LYN, MAK, MAP2K1, MAP2K2, MAP2K3, MAP2K4, MAP2K5, MAP2K6, MAP2K7, MAP3K1, MAP3K10, MAP3K11, MAP3K12, MAP3K13, MAP3K14, MAP3K15, MAP3K19, MAP3K2, MAP3K20, MAP3K3, MAP3K4, MAP3K5, MAP3K6, MAP3K7, MAP3K8, MAP3K9, MAP4K1, MAP4K2, MAP4K3, MAP4K4, MAP4K5, MAPK1, MAPK10, MAPK11, MAPK12, MAPK13, MAPK14, MAPK15, MAPK3, MAPK4, MAPK6, MAPK7, MAPK8, MAPK9, MAPKAPK2, MAPKAPK3, MAPKAPK5, MARK1, MARK2, MARK3, MARK4, MAST1, MAST2, MAST3, MAST4, MASTL, MATK, MELK, MERTK, MET, MINK1, MKNK1, MKNK2, MLH1, MLKL, MOK, MOS, MST1R, MTOR, MUSK, MYC, MYLK, MYLK2, MYLK3, MYLK4, MYO3A, MYO3B, NEK1, NEK10, NEK11, NEK2, NEK3, NEK4, NEK5, NEK6, NEK7, NEK8, NEK9, NF1, NF2, NFKB1, NFKBIA, NFKBIE, NIM1K, NLK, NPR1, NPR2, NRAS, NRBP1, NRBP2, NRK, NTRK1, NTRK2, NTRK3, NUAK1, NUAK2, OBSCN, OXSR1, PAK1, PAK2, PAK3, PAK4, PAK5, PAK6, PALB2, PASK, PBK, PDGFRA, PDGFRB, PDIK1L, PDK1, PDK2, PDK3, PDK4, PDPK1, PEAK1, PHKG1, PHKG2, PI4K2A, PI4K2B, PI4KA, PI4KB, PIK3C2A, PIK3C2B, PIK3C2G, PIK3C3, PIK3CA, PIK3CB, PIK3CD, PIK3CG, PIK3R1, PIK3R2, PIK3R3, PIK3R4, PIK3R5, PIK3R6, PIKFYVE, PIM1, PIM2, PIM3, PINK1, PIP4K2A, PIP4K2B, PIP4K2C, PIP5K1A, PIP5K1B, PIP5K1C, PIP5KL1, PKDCC, PKLR, PKMYT1, PKN1, PKN2, PKN3, PLK1, PLK2, PLK3, PLK4, PNCK, POMK, PRAG1, PRKAA1, PRKAA2, PRKACA, PRKACB, PRKACG, PRKCA, PRKCB, PRKCD, PRKCE, PRKCG, PRKCH, PRKCI, PRKCQ, PRKCZ, PRKD1, PRKD2, PRKD3, PRKDC, PRKG1, PRKG2, PRKX, PRP4K, PSKH1, PSKH2, PTEN, PTK2, PTK2B, PTK6, PTK7, PXK, RAC1, RAF1, RB1, RELCH, RET, RHEB, RIOK1, RIOK2, RIOK3, RIPK1, RIPK2, RIPK3, RIPK4, RNASEL, RNF220, ROCK1, ROCK2, ROR1, ROR2, ROS1, RPS6KA1, RPS6KA2, RPS6KA3, RPS6KA4, RPS6KA5, RPS6KA6, RPS6KB1, RPS6KB2, RPS6KC1, RPS6KL1, RSKR, RYK, SBK1, SBK2, SCYL1, SCYL2, SCYL3, SGK1, SGK2, SGK3, SIK1, SIK2, SIK3, SLK, SMG1, SNRK, SNX4, SP1, SPEG, SPHK1, SPHK2, SRC, SRM, SRMS, SRPK1, SRPK2, SRPK3, STK10, STK11, STK16, STK17A, STK17B, STK24, STK25, STK26, STK3, STK31, STK32A, STK32B, STK32C, STK33, STK35, STK36, STK38, STK38L, STK39, STK4, STK40, STKLD1, STRADA, STRADB, STYK1, SYK, TAF1, TAF1L, TAOK1, TAOK2, TAOK3, TBCK, TBK1, TEC, TEK, TERT, TESK1, TESK2, TEX14, TGFBR1, TGFBR2, TIE1, TLK1, TLK2, TNIK, TNK1, TNK2, TNNI3K, TP53, TP53RK, TRIB1, TRIB2, TRIB3, TRIM24, TRIM28, TRIM33, TRIO, TRPM6, TRPM7, TRRAP, TSSK1B, TSSK2, TSSK3, TSSK4, TSSK6, TTBK1, TTBK2, TTK, TTN, TXK, TYK2, TYRO3, UHMK1, ULK1, ULK2, ULK3, ULK4, USP28, VRK1, VRK2, VRK3, WEE1, WEE2, WHR1, WNK1, WNK2, WNK3, WNK4, YES1, ZAP70
Column: srep18517-s3.xls-Target_genes_Ensembl75-gene_symbol
Caption: Kinome target genes

Genes (1157): AAMDC, AATF, ABCB6, ABHD12B, ACACB, ACIN1, ACMSD, ACOX2, ACSM1, ACSS1, ACTR3, ACTR3B, ADAM15, ADAM33, ADAMTS14, ADAMTS9, ADAMTSL4, ADCY6, ADGRL4, ADRA2B, ADRB2, AFAP1L1, AK2, ALDH4A1, ALDOB, ALG10, ALG8, ALPK2, AMER1, AMZ1, ANG, ANGPTL3, ANO3, ANXA2R, AOX1, AP1M2, APBB1IP, APBB2, APOL5, AQP1, AQP11, AQP4, AQP5, ARAP3, ARC, ARF1, ARFGEF3, ARHGAP6, ARHGEF11, ARHGEF28, ARHGEF4, ARHGEF5, ARID3A, ARID3B, ARL3, ARL6IP4, ARMC2, ARNT, ARSB, ASB15, ASCL2, ASCL4, ASS1, ATAD3C, ATF2, ATG12, ATOH1, ATP1B2, ATP6V0A1, ATP7A, ATP7B, ATP8B4, B3GALT2, B3GNT2, B4GALNT4, B4GALT4, BAG6, BAMBI, BATF2, BBS5, BCL2L2, BCL6, BCL7A, BEX4, BHLHE22, BIRC5, BLTP2, BMX, BRD2, BRINP3, BRPF3, BSCL2, BTBD18, BTG3, BTG4, BTN3A2, BTNL8, BUB1B, C12orf60, C14orf119, C17orf100, C19orf33, C1QL4, C1orf56, C20orf202, C22orf39, C2orf15, C3orf49, C3orf52, C4B, C6, C6orf141, C7orf57, C9orf57, CA11, CA2, CACNG3, CAD, CADPS2, CAGE1, CALCA, CALCRL, CALHM6, CASP10, CASP14, CAVIN3, CBL, CBLN4, CBS, CCAR2, CCDC152, CCDC158, CCDC3, CCDC40, CCDC66, CCDC7, CCKBR, CCL14, CCL15, CCL2, CCL28, CCNB1, CCNH, CCR5, CCT6B, CD14, CD209, CD226, CD248, CD300E, CD300LF, CD302, CD44, CD93, CDC45, CDC50A, CDCA7L, CDH1, CDK2, CDK20, CDK4, CDK5R1, CDKL1, CELSR1, CEMIP, CENPF, CENPM, CEP55, CEP72, CEP89, CERCAM, CERKL, CERS2, CERS6, CES5A, CFAP45, CFB, CFL2, CHCHD10, CHEK2, CHERP, CHST12, CHTOP, CILP, CIP2A, CIZ1, CKAP5, CKS1B, CLCN4, CLDN20, CLDN7, CLDN8, CLEC1A, CLEC2B, CLEC2D, CLK2, CLNS1A, CMBL, CMC4, CMYA5, CNFN, CNPY4, CNTLN, CNTNAP5, COA1, COL10A1, COL11A1, COL11A2, COL14A1, COL21A1, COL4A6, COL6A6, COL8A1, COLEC11, COPA, COQ8B, COTL1, COX17, COX18, COX6C, COX7B, CPEB1, CPNE6, CPOX, CPSF6, CPSF7, CPXM2, CR1, CRBN, CSHL1, CSNK1E, CSTF2, CSTF3, CT45A5, CTDSPL, CTRB2, CTSV, CTTN, CTXN2, CUL9, CUZD1, CWC25, CXCL1, CXCL10, CXCL2, CXorf58, CYB5D2, CYB5R1, CYB5R3, CYP2A6, CYP8B1, CYTL1, CYYR1, DAND5, DAPP1, DCDC2, DCPH1, DDI1, DDR1, DDX56, DEFB108B, DEPDC5, DGUOK, DHRS4, DHX35, DIAPH3, DLG5, DLX6, DMRT2, DMTN, DNAAF19, DNAAF3, DNAAF5, DNAH14, DNAH6, DNAJA4, DNAJB4, DNAJB5, DNAJC10, DNM3, DNTT, DNTTIP1, DOCK1, DOCK2, DPF2, DPM3, DPP3, DRC4, DSC1, DSE, DTNB, DTX3, DYNLT1, DYRK2, EAF2, ECI2, ECSCR, ECT2, EDF1, EDN1, EDNRB, EEF1D, EFHD1, EFTUD2, EGLN1, EHBP1L1, EIF2AK1, EIF4A1, EIF4E1B, EIF4EBP2, ELAVL1, ELL3, ELP5, EMCN, EMG1, EMILIN1, EP300, EPHA10, EPHA4, EPN3, EPS8, ERBB2, ERCC8, ERI1, ESR1, ESRP1, ESRP2, ETFDH, ETNK2, ETS2, EXOSC4, F10, F2RL2, FADD, FAHD2A, FAM107A, FAM110C, FAM120A, FAM133A, FAM135B, FAM151A, FAM151B, FAM168B, FAM170B, FAM171A1, FAM171B, FAM174B, FAM204A, FAM219B, FAM220A, FAM24B, FAM50A, FAM53B, FAM89B, FANCF, FANCG, FAXDC2, FBXL18, FBXO39, FBXO42, FBXO48, FCHO2, FEN1, FER1L6, FGA, FGF13, FGF20, FGFR1OP2, FGG, FGGY, FHL3, FIG4, FIGNL2, FKBP7, FLOT1, FN1, FNBP1, FOLH1, FOXA1, FOXC1, FOXD4, FOXK1, FOXM1, FOXP1, FURIN, FUT4, FYCO1, G6PC1, GABPB1, GABRA1, GABRA2, GABRR1, GALNT18, GALNT7, GARIN1A, GARIN1B, GARIN3, GATA6, GATAD2A, GATC, GBF1, GBP4, GBP5, GCM2, GDF3, GEMIN6, GFAP, GFRA3, GFUS, GGA1, GIMAP2, GINS2, GJB2, GLG1, GLOD5, GLP1R, GLYATL2, GNL1, GOLGA8F, GOLT1A, GORASP2, GOSR1, GOT2, GPANK1, GPATCH2L, GPR155, GPR20, GPR34, GPR35, GPR84, GPRC5B, GPRIN1, GPRIN2, GPSM1, GPT2, GREB1, GRIA2, GRIK3, GRK4, GRM6, GRSF1, GSDMC, GSDME, GSTA2, GSTA5, GSTO1, GSTO2, GSTT2B, GSTZ1, GTF2IRD1, GTPBP10, H2AC16, H2AC19, H2AC20, H2AC21, H2BC11, H2BC21, H2BC5, H3-3A, H3C1, H3C10, H3C14, H4C4, HADHB, HAUS6, HBA1, HBA2, HBB, HBD, HCN3, HEBP1, HHAT, HIC2, HIF1A, HK2, HMGB2, HMGB3, HMMR, HNRNPUL1, HOMER2, HOXC10, HPCA, HPGDS, HRCT1, HS3ST4, HSF1, HSPE1, HTR2B, HTR3C, HYKK, IBA57, ID1, IFIH1, IGF1, IGF2, IGFALS, IGL, IGLL1, IGSF9, IKBKB, IKZF5, IL33, IL37, IL6, IL9, IMPDH1, INPP5J, INSYN2A, INTS4, IQGAP2, IRF6, ISM2, ITGA11, ITGA4, ITGB8, ITIH2, ITPRID2, IVL, JAKMIP2, JMY, JUN, KAT2B, KAT5, KCNC4, KCND1, KCNQ1, KCNQ2, KCTD15, KDM2B, KIAA0040, KIAA1210, KIAA1549L, KIF11, KIF12, KIF16B, KIF20A, KIF24, KIF26A, KIF3A, KLB, KLF10, KLF4, KLF7, KLHL20, KLHL21, KLHL22, KLHL23, KLHL26, KLHL30, KLLN, KPNA2, KPNA4, KPNB1, LAD1, LAMA2, LARGE1, LARP4, LCE2D, LCE3E, LCE5A, LCOR, LECT2, LELP1, LGR4, LHX4, LIPI, LNX1, LPCAT3, LRFN4, LRP1B, LRRC14, LRRC70, LSM12, LY96, LYNX1, LZTR1, MALSU1, MAP1LC3C, MAP7, MAPK12, MAPK13, MARVELD2, MARVELD3, MB, MBTPS1, MCM2, MCM4, MCM6, MDK, MDN1, MEAF6, MECOM, MED26, MED30, MELTF, MET, METTL1, METTL2B, MFAP5, MGARP, MGST2, MID1, MLANA, MLPH, MLST8, MMP11, MMP13, MMP16, MMP23B, MMP25, MMP26, MMRN1, MMRN2, MOAP1, MOSPD3, MPST, MREG, MROH2A, MRPL17, MRPL40, MS4A13, MSI2, MSRA, MT4, MTFMT, MTHFD2L, MVB12A, MX1, MXD3, MYADML2, MYBL2, MYEF2, MYL12B, MYT1, NAP1L2, NARS2, NAT16, NCOA6, NCOA7, NCR3LG1, NDC80, NDRG1, NDUFA10, NDUFA6, NDUFAF7, NDUFB1, NDUFB9, NDUFC2, NEBL, NECTIN4, NEDD1, NEFH, NEK1, NEK4, NEURL1, NEUROD1, NFKBIE, NHERF1, NIPAL4, NIPSNAP1, NIPSNAP3B, NISCH, NKAIN1, NKX2-1, NKX2-3, NKX3-2, NMI, NOL12, NOTCH4, NPAS3, NPPA, NR5A2, NRG2, NTAN1, NTF4, NTS, NUDT11, NUDT16, NUDT4, NUP214, NUSAP1, OAS3, OASL, OCIAD2, OR10X1, OR11L1, OR2AG1, OR2T5, OR3A2, OR4A16, OR4C13, OR51F2, OR52N2, OR52W1, OR5AR1, OR5D16, OR5M8, OR6A2, OR7C1, OR8D4, ORAI2, ORC2, OSER1, OSGEP, OSR1, PA2G4, PACSIN3, PADI1, PALD1, PALM, PARD3, PARD6B, PARP1, PARP12, PASK, PATZ1, PAWR, PCBD1, PCDHA10, PCDHAC1, PCGF1, PCLAF, PCOLCE, PCSK4, PCTP, PDCD1LG2, PDE1A, PDE2A, PDE7B, PDLIM7, PDZD11, PDZK1, PECAM1, PER1, PEX13, PFKFB3, PGAP3, PGLYRP2, PGR, PHF3, PHF6, PHYHIP, PIGR, PIK3R5, PIP4K2C, PJA1, PKP2, PKP3, PLA2G12A, PLA2G3, PLA2G4C, PLAAT2, PLAAT3, PLCB1, PLCD4, PLCL1, PLEKHA6, PLIN1, PLK5, PLPP7, PLPPR4, PLS1, PLSCR5, PMAIP1, PMEL, PNRC1, POFUT1, POLA1, POLR1C, POMGNT2, POP1, POPDC2, POTEC, PPFIA1, PPFIA4, PPL, PPME1, PPP1R10, PPP1R16B, PPP1R9A, PPP4C, PRAM1, PRC1, PRDM1, PRDM6, PREX1, PRKCD, PRKG1, PRM2, PRMT2IP, PROK2, PRSS16, PRSS54, PRXL2C, PSG6, PSKH1, PSME2, PSME3, PSORS1C1, PSRC1, PTBP3, PTCHD4, PTPN3, PTPRE, PTPRO, PTPRS, PTPRU, PTX3, PUF60, PUM3, PVALB, QKI, QTRT2, RAB17, RAB29, RAB40AL, RAB6A, RAB6C, RAD1, RAD51, RAE1, RALA, RAP1GAP, RAP2B, RASGRP3, RB1, RBKS, RBM38, RBM46, RBMY1B, RBSN, RBX1, RCAN1, RDM1, RELB, REM1, RETREG1, REXO4, RGL1, RGS17, RGSL1, RHBDF2, RHPN1, RILPL2, RING1, RNASE11, RND2, RNF144A, RNF181, RNF213, RNF34, RNF43, RNLS, ROBO4, RORC, RPH3A, RPL10, RPL10L, RPL18A, RPL26L1, RPL37A, RPL7A, RPL8, RPS6KA1, RPS9, RRAD, RTL10, RTL3, RTL8C, RXFP4, SACK1F, SAE1, SAMD12, SAMD9, SAMD9L, SASH3, SCD, SCEL, SCML2, SCN3B, SCN7A, SCUBE1, SCYL1, SDHAF3, SEC14L2, SEC31B, SELE, SEMA4D, SEMG1, SERPINB1, SERPINB8, SETD1B, SFI1, SFMBT1, SFR1, SFRP4, SFXN5, SHANK2, SHANK3, SHE, SHLD1, SHROOM1, SHROOM2, SIN3A, SLAIN1, SLC16A14, SLC16A6, SLC16A9, SLC22A3, SLC25A15, SLC25A17, SLC25A25, SLC25A37, SLC2A10, SLC32A1, SLC35D4, SLC35E1, SLC35G3, SLC36A4, SLC38A8, SLC44A3, SLC4A1AP, SLC4A3, SLC4A5, SLC6A7, SLC8A1, SLFN12L, SLIRP, SLITRK2, SLITRK6, SMAD1, SMARCB1, SMC4, SMIM14, SMIM43, SMOC2, SMR3A, SMYD2, SNCA, SNCAIP, SNORC, SNRPD3, SNRPN, SNX20, SOAT1, SOX14, SOX6, SOX9, SPA17, SPAM1, SPANXN3, SPATA16, SPATA24, SPATA7, SPATS1, SPC25, SPCS3, SPDYE2, SPIDR, SPINK4, SPINK9, SPRR2A, SPRY2, SPSB1, SPTB, SPTLC1, SREK1IP1, SRPX, SRPX2, SSC5D, SSNA1, SST, STAC2, STAMBP, STAR, STAT1, STAT6, STOX2, STPG4, STRBP, SUGP1, SUGP2, SULF1, SULT1A1, SULT2B1, SUSD4, SVEP1, SVOPL, SYNC, SYNE3, SYTL4, TAB1, TAC1, TACC3, TACSTD2, TADA2A, TAF9, TAGAP, TAMALIN, TANC2, TAOK1, TAP1, TAS2R8, TBC1D14, TBC1D9, TBPL1, TBPL2, TCEANC, TCF20, TCF23, TDRD7, TECTA, TESMIN, TEX14, TFAP2C, TFCP2L1, TFIP11, TFPI, TG, TGFA, THAP12, THAP4, THBS2, THRB, TIAM1, TICRR, TIMMDC1, TJAP1, TLE3, TM4SF4, TM6SF1, TM9SF1, TMBIM6, TMCO4, TMEM119, TMEM128, TMEM147, TMEM167A, TMEM182, TMEM200B, TMEM26, TMEM88, TMEM98, TMOD2, TMTC1, TNFAIP1, TNFSF13B, TNFSF4, TNNT1, TNNT3, TNXB, TOP1MT, TOX3, TPBG, TPCN1, TPI1, TPO, TPPP, TPPP2, TPX2, TRARG1, TRHR, TRIM11, TRIM44, TRMT5, TRNAU1AP, TSC1, TSFM, TSPEAR, TSPY4, TTLL1, TTYH2, TUB, TUBA1A, TUBA1B, TUBA1C, TUBB6, TXN2, TXNDC15, TXNDC8, TYMP, TYSND1, UBAC1, UBD, UBE2H, UBE2L3, UBE2U, UBE4B, UBL4A, UBN1, UGT2A3, UGT2B7, UMPS, UNG, UQCC6, UQCR10, UQCRQ, USP13, USP21, USP40, USP6NL, UTS2, VAMP5, VAPB, VCP, VN1R1, VPS25, VPS28, VPS51, VSIG10, VSX1, VTI1A, VWCE, VWF, VXN, WASF2, WASHC3, WDR26, WDR41, WFIKKN2, WIPI2, WNT16, WNT3, WSCD2, WWC1, WWP1, XKR5, XPNPEP3, XPO5, YKT6, ZBTB22, ZBTB39, ZBTB9, ZC3H3, ZDHHC21, ZFHX4, ZFP91, ZHX2, ZHX3, ZNF106, ZNF16, ZNF273, ZNF334, ZNF467, ZNF606, ZNF620, ZNF621, ZNF623, ZNF629, ZNF70, ZNF750, ZNF786, ZNF829, ZNF92, ZWINT, ZXDB, ZZEF1
Column: srep18517-s12.xls-Factors-FeatureName
Caption: Factors components

Genes (119): ABL1, AKT1, AKT2, AKT3, BBC3, BRAF, CAMK1, CBL, CD44, CDH1, CFL1, CFL2, CHEK1, CHEK2, CHRNA2, CRKL, CSNK1A1, CSNK1E, CTNNA1, CTNNB1, DARS1, EDNRA, EEF2K, EGFR, EIF4B, EIF4EBP1, EPHA2, ERBB2, ERBB3, ESR1, EZR, FECH, FGFR4, FLT1, FN1, FOXO3, GAB1, GATA3, GSK3A, GSK3B, H2AX, HRAS, HSPB1, IKBKB, IRAK1, IRS1, JAK2, JUN, JUNB, KRAS, MAP2K1, MAP2K2, MAP2K4, MAP3K3, MAPK1, MAPK11, MAPK12, MAPK13, MAPK14, MAPK3, MAPK8, MASP1, MELK, MET, METAP2, MKI67, MSH2, MTOR, NCOA3, NRAS, PARP1, PDGFRA, PGR, PIK3C3, PIK3CB, PLCG1, PPP1R8, PRKAA1, PRKAA2, PRKDC, PTEN, PTK2, PTK2B, PTPN1, PXN, RACK1, RAD21, RAD50, RB1, RELA, RELB, ROCK1, ROCK2, RPS6, RPS6KA1, RPS6KA3, RPS6KA5, RPS6KB1, SMAD1, SMAD2, SMAD3, SRC, STAT1, STAT3, STK11, STK24, STK4, SYK, TAB2, TBK1, TCF7L1, TCF7L2, TNK2, TOP2A, TP53, TSC2, TYK2, YAP1, ZAP70
Column: srep18517-s8.xls-HR-Gene; srep18517-s8.xls-IR-Gene
Caption: OncoScape

Paper: PMC4700448
